Paper: PMC7225062
Source: Rummagene, which extracts columns of genes from supplementary tables. Genes are given as human symbols even where the study used another organism, and not in the table's order.

Column: v1.xml-Table_2-Target
Genes (6): DNMT1 DOT1L EP300 EZH2 HDAC9 KDM1A
